Paper: PMC8913973
Gene lists read by software from the paper's tables and supplementary files (Rummagene). Names were converted to human gene symbols, whatever the organism studied; row order is not kept.

Column: main.nxml--Gene
Caption: in 0.1 mL tubes (Ltf Labortechnik, Wasserburg, Germany). Gene-specific primer pairs were designed using PRIMER**3**  Characteristics of the primer pairs.1Reference genesACTBGAPDHRPL32SDHATarget genesATF4ATG5ATG9ABECN14EBP1FBXO32FOXO1GHRIGF1IGF1RIGFBP2Myf5Myo DMyo GmTORSQSTM1S6K1TRIM63
Genes (17): ACTB, ATF4, ATG5, ATG9A, BECN1, FBXO32, FOXO1, GAPDH, GHR, IGF1, IGF1R, IGFBP2, RPL32, RPS6KB1, SDHA, SQSTM1, TRIM63
